Paper: PMC6683566
Source: Rummagene, which extracts columns of genes from supplementary tables. Genes are given as human symbols even where the study used another organism, and not in the table's order.

Column: 12931_2019_1148_MOESM1_ESM.docx-0-Table_S1_Reported_PAH_PPHN_related_genes
Caption: Variants were annotated by using ANNOVAR [**1**]  Table S1 Reported PAH/PPHN related genes. (DOCX 18 kb)
Genes (21): THBS1, PTGIS, TRPC6, SMAD9, TGFB1, ABCA3, BMPR2, CRHBP, TOPBP1, KCNA5, ENG, CRHR1, CPS1, SMAD1, KCNK3, EDNRA, EDN1, SMAD4, CAV1, NOTCH3, TBX4

Column: 12931_2019_1148_MOESM3_ESM.docx-0-Table_S3_Gene-level_analysis_for_rare_variants_1
Caption: We included 74 PPHN cases and 115 non-PPHN controls with matched clinical characteristics (≥ **3**)  Table S3 Gene-level analysis for rare variants. (DOCX 15 kb)
Genes (15): BMPR2, BMPR1B, NOTCH3, KCNA5, TRPC6, ENG, TGFB1, SMAD9, TBX4, ACVRL1, CAV1, PTGIS, CPS1, EDNRA, ABCA3
